Paper: PMC5092539 (part 1 of 2)
Source: Rummagene, which extracts columns of genes from supplementary tables. Genes are given as human symbols even where the study used another organism, and not in the table's order.

Column: mmc2.xlsx-alpha-Unnamed_0
Caption: less than 2-fold. As expected, XIST was upregulated in all cell types of D30 (**Table S2**)  Table S2. D30 Donor Comparison, Related to Figure 1List of differentially expressed genes in each cell type between donor D30 and the other three donors
Genes (29): ADA2 ARRDC4 B2M BACE2 CDKN1A CDKN2A CHGA COL1A1 GNAS GSTT1 HLA-B HSPA1B INS INSM1 MMP7 NPTX2 PCP4 PCSK1 PLEKHB1 PLIN3 PYROXD2 RBP4 RPS4X SERPINA3 SERPINI1 SOX4 SPP1 TUBA1A TXNIP

Column: mmc2.xlsx-beta-Unnamed_0
Genes (11): ADA2 AKAP12 CHGA DHRS2 GPM6A INS NPTX2 SELE SPARC THBD VGF

Column: mmc2.xlsx-delta-Unnamed_0
Genes (7): CD44 CHGA CPB1 GAL HMOX1 VGF VIM

Column: mmc2.xlsx-acinar-Unnamed_0
Genes (20): ADH1C AKR1C2 ALDOB CLDN2 COL1A1 COL1A2 COL3A1 CRP FGA HLA-DQB1 IGFBP7 KRT19 LGALS9 MMP7 MUC13 SERPINF1 SPARC SPP1 TCN1 UBD

Column: mmc2.xlsx-duct-Unnamed_0
Genes (15): C1QA CA12 CD74 CEACAM7 CLDN2 CRCT1 CRP FCER1A HLA-DQA1 HLA-DQB1 HLA-DRA MMP7 OLFM4 SERPINA3 SPP1

Column: mmc7.xlsx-alpha-Unnamed_0
Caption: for genes with a specific subcellular location in a pancreatic cell type of choice. **Table S7**  Table S7. Differential Cell-Surface Marker Expression, Related to Figure 4Differentially expressed cell-surface markers factors between each cell type compared to all others (across all donors)
Genes (82): ADGRG2 APLP1 ATP2B1 ATRAID CD164 CD200 CD63 CD99L2 CFC1 CNIH2 CNIH3 CNNM1 CNTN1 CNTN4 DNER DPP4 ELAPOR1 EMB ENPP1 EPB41L3 ESYT1 FAP GNAI1 GNAS GNG2 GNG4 GPC6 GRIA3 GRM4 IL6R ITM2B KCNIP1 KCNMA1 KCTD12 KIAA0319 LRRTM2 LSAMP MAGED1 MAGI2 MRC1 MUC13 MYO10 NFASC NLGN2 NPTN NRCAM NRXN1 OGT PARM1 PCDH17 PCDHB4 PDE4D PDZK1 PKD2 PLCE1 PRKAR1A PRKCE PTGER3 PTGER4 PTP4A3 PVR QSOX2 RAB11A RAB3B RAB3C RIMBP2 RIMS2 SEZ6L2 SLC22A17 SLC29A1 SLC29A4 SLC30A8 SLC38A4 SLC7A8 SNAP25 SSTR1 SSTR2 TBC1D30 TMEM17 TMEM59 TTC8 UNC13A

Column: mmc7.xlsx-beta-Unnamed_0
Genes (115): ACVR1B ADRA2A AKTIP ANO5 APC ARL4D ATP1B2 ATP8A1 BBS2 C2CD5 CABP7 CADM1 CAMK2N1 CASR CD200 CDCP1 CDK5R1 CHL1 CLASP2 DDR1 DST EFNA5 EFR3A ELMO1 ENO1 ENO2 EPB41L3 ERRFI1 FFAR4 FLOT1 FMN2 FYN G3BP1 GAD2 GEM GNAO1 GNAS GNG4 GNG7 GPM6A GPR158 GPSM1 GRIA4 HSP90AA1 HSPA8 IGF1R IGSF11 IL17RB IL6R KCNG3 KCNH2 KCNMA1 LRRTM3 MAPT MARK1 MBP MCC NCKAP1 NDRG1 NECTIN3 NEO1 NEU1 NFASC NISCH NRCAM P2RY1 PALM2AKAP2 PARVB PCDH7 PERP PIK3C2A PJA2 PPL PRKACB PRKAR2B PRNP PSD3 PTPN3 PTPRJ RAB15 RAB22A RAB39B RAB3B RAB5A RALGPS1 RAPH1 RASA4 RASD1 RASGRP1 RHEB RHOQ ROCK1 SEMA6D SGMS2 SLC16A9 SLC29A1 SLC2A1 SLC30A8 SLC39A14 SLC4A10 SLC4A7 SLC6A6 SNAP91 SNX9 SOCS7 SPIRE1 STXBP5 SVIP SYNE2 TGFBR3 TGOLN2 TIAM1 TNFRSF11A UBL3 UTRN

Column: mmc7.xlsx-delta-Unnamed_0
Genes (48): ACVR1B ADGRL2 ADGRV1 AMIGO2 ANK3 AQP3 ARL4D CABP7 CADM1 CASR CD9 CDHR3 CDK14 DIRAS3 DYNC2H1 ERBB4 FFAR4 GABRA1 GABRB3 GABRG2 GAD2 GHSR ITM2C JAM3 KCNH2 KCNIP1 KCNT2 KCTD8 LEPR MCC MRAP2 NCAM1 NECTIN3 PARVB PDE2A PJA2 PLXNA2 PRKACB RAB3D RGS2 SLC38A1 SLC7A5 SNAP25 SSTR1 STXBP5L SYNE2 TENM2 THSD7A

Column: mmc7.xlsx-pp-Unnamed_0
Genes (32): ABCB1 ADGRL2 APLP1 AQP3 ATP8A1 CABP7 CALY CAMK2N1 CHRM3 DDR1 DIRAS3 ENTPD2 FGFR1 GAD2 GNAS GRIA3 IL17RB ITM2C KIAA0319 PCDH17 PCDH8 PCDH9 PRKACB PTGFR PTP4A3 PXK RASD1 SLC40A1 SLC6A4 SLITRK6 TENM2 THSD7A

Column: mmc7.xlsx-epsilon-Unnamed_0
Genes (5): ANXA13 DIRAS3 FFAR4 KCNH2 SUCNR1

Column: mmc7.xlsx-duct-Unnamed_0
Genes (261): ABCB1 ABI1 ADAM10 ADAM28 ADAM9 ADGRA3 ADGRF1 ADGRG6 ADI1 AKAP7 ALDH3B1 ANK3 ANKRD13A ANO6 ANXA1 APBB1IP APCDD1 APLP2 AQP1 ARF6 ARL4C ARRB2 ASAP2 ATP11A ATP1A1 ATP1B1 ATP2B4 ATP5F1A ATP8B1 B4GALT1 C5AR1 CA2 CAP1 CAPN1 CAPN2 CASK CAV1 CAV2 CD24 CD300A CD44 CD47 CD53 CD59 CD63 CD68 CD74 CD84 CD9 CDH1 CDH19 CDH6 CEACAM5 CEACAM6 CEACAM7 CFL1 CFTR CHP1 CLDN1 CLDN10 CLDN2 CLDN23 CLDN4 CLDN7 CLIC1 CLIC4 CPM CRIM1 CSF1 CSF1R CTNNA1 CTNNB1 CX3CL1 CXADR CXCL16 CYBB CYTH2 DAB2IP DAG1 DIAPH1 DSC2 DSG2 DST DUOX2 EFNA1 EGFR EHD4 ENO1 EPCAM EPHA2 EPS8 ERBB3 ERRFI1 EZR F11R F2RL1 FARP1 FAT1 FCER1A FCER1G FGFR2 FGFR3 FZD5 GJA1 GJB1 GNG12 GNG5 GOT2 GPNMB GPRC5B GYPC HBEGF HCK HEG1 HLA-C HLA-DPA1 HLA-DPB1 HLA-DQA1 HLA-DQB1 HLA-DRA HLA-DRB1 HOMER2 IFITM2 IFITM3 IL17RD IL1R1 IL4R IL6ST IQGAP1 ITGA3 ITGA6 ITGB1 ITGB4 JOSD1 KCNQ1 KIT LAMP2 LCP1 LDLR LGR4 LIMS1 LPAR6 LPP LRRC8A LYN LYPD1 MACF1 MAGI1 MAGI3 MAL2 MAPKAP1 MARCKSL1 MELTF MSN MTUS1 MUC1 MUC13 MUC20 MYO10 MYO1C MYO6 MYOF NCAM1 NECAP2 NECTIN2 NECTIN4 NHERF1 NOTCH2 NRAS NRP1 NTRK2 OLR1 PACSIN2 PAK1 PARD3 PARD6B PATJ PDLIM5 PERP PIGR PIK3AP1 PIK3IP1 PIM1 PKP4 PLAUR PLEKHA2 PLSCR1 PLXNB1 PMEPA1 PMP22 PNPLA2 PRKCA PROM1 PTAFR PTP4A1 PTP4A2 PTPRK RAB25 RAB5B RAB9A RAC1 RALA RALB RHOB RHOC RHOG RHOQ RHOU RRAS2 S100A6 SCNN1A SDCBP SEMA6A SIPA1L1 SLC12A7 SLC16A7 SLC17A4 SLC28A3 SLC38A1 SLC38A2 SLC39A1 SLC40A1 SLC4A4 SLC6A20 SMURF1 SNAP23 SPRED1 SPRY2 SPTBN1 STK17B STOM SVIL SWAP70 SYK SYNE2 SYNPO SYT8 TANC1 TFRC TGFA TGFBR2 TJP1 TJP2 TM7SF3 TMEM127 TMPRSS2 TNFRSF1B TNFRSF21 TPBG TRIP10 TRPV6 TTYH3 UTRN VASP VCL VDAC1 VMP1 VNN1 VTCN1 WNK2 WWC1

Column: mmc7.xlsx-acinar-Unnamed_0
Genes (101): ADAM9 ADD3 ADI1 ANO6 ANPEP ATF4 ATP8B1 ATRN B4GALT1 CAPN2 CAV2 CD24 CD44 CD47 CD74 CDH1 CHP1 CLDN1 CLDN10 CLDN12 CLDN2 CLDN4 CLDN7 CLIC6 CPM CXADR CXCL16 DAB2IP DAG1 DUOX2 EGFR EHD4 ERBB3 F11R FZD5 GJB1 GP2 GPR160 GPRC5A GPRC5B HLA-C HLA-DRA HLA-DRB1 HOMER2 IFITM3 INSR ITGA6 KCNQ1 KITLG KRAS LGR4 LSR LYN LYPD1 MAGT1 MAL2 MARCKSL1 MSN MTUS1 MUC1 MUC20 MYO1C NDRG1 NECTIN4 P4HB PACSIN2 PARD3 PARD6B PARVA PDLIM5 PIGR PIK3AP1 PLSCR1 PODXL PTP4A1 PTP4A2 PTPRK RAB3D RAB9A RACK1 RBSN RDX RHOC RND1 RPSA SGK1 SLC12A7 SLC16A7 SLC38A1 SLC38A2 SLC39A14 SNAP23 SPATA13 SPTBN1 STEAP4 SYTL2 TJP2 TMEM97 TMPRSS2 TRAF4 VMP1

Column: mmc7.xlsx-mesenchyme-Unnamed_0
Genes (111): ACTN1 ADA ADAM12 ADGRA2 ANO1 ANO6 ANTXR1 ANXA1 AP2M1 ARHGEF2 ARL4C ATF4 ATP1B3 AXL B4GALT1 BASP1 CAP1 CAV1 CAVIN1 CD59 CDH11 CFL1 CKAP4 CLIC4 CTNNB1 CYTH3 EDNRA EDNRB EHD2 ENO1 EPS8 F2R F2RL2 FAP FARP1 FAT1 FERMT2 FRMD6 FYN GEM GJD3 GNG11 GPC6 GPNMB GYPC HBEGF HEG1 IFITM1 IFITM2 IFITM3 IL1R1 IL4R ITGB1 ITGB1BP1 ITGB3 ITPRIP JAM3 KITLG LAMP5 LIMS1 MARCKSL1 MCC MRAS MSN MYO10 MYOF NHS NKD1 NOTCH1 NOTCH2 NOTCH3 NRP1 NT5E PAG1 PARVA PDGFRA PDGFRB PLAUR PLEKHO1 PLXDC1 PMEPA1 PMP22 PTPRE RAB23 RACK1 RAP1B RFTN1 RHOQ RIC8A ROCK2 S1PR3 SGCD SLC1A5 SLC38A2 SLC44A1 SLC4A7 SNX9 SPHK1 SPRED1 SPRY4 STK17B SVIL TGFBR1 THY1 TLN1 TMEM204 TPBG TTYH3 VCL VMP1 VSTM4

Column: mmc7.xlsx-endothelial-Unnamed_0
Genes (94): ACE ADGRF5 ADGRG1 ADGRL2 ADGRL4 APLNR ATP1B3 BDKRB2 CALCRL CAV1 CAVIN1 CBL CD59 CD9 CDH5 CFL1 CLIC4 COL13A1 CTNNA1 CTNNB1 CXCR4 DAB2IP ECE1 ECSCR EFNA1 EHD4 EMCN ESAM F2R F2RL3 FLT1 FLT4 FZD4 GNG11 GPR4 HEG1 IFITM1 IFITM2 IFITM3 IL4R IL6ST INSR ITPRIP JAM3 KDR LIFR LIMS1 LPAR6 LRRC8A LRRC8C MACF1 MARCKSL1 MCF2L MSN NOTCH1 NOTCH4 NRP1 P2RY6 PDE2A PECAM1 PKP4 PLEKHO1 PLPP3 PLVAP PLXNA2 PMEPA1 PODXL PREX1 PTPRE RAP1A RASA4 RDX RELL1 RHOJ SGK1 SHANK3 SLC12A7 SLC38A2 SLCO2A1 SNAP23 SPRED1 SPRY4 SPTBN1 STING1 STOM SWAP70 SYNPO TEK TGFBR1 TGFBR2 TIE1 TMEM204 UTRN YES1

Column: mmc4.xlsx-alpha-Unnamed_0
Caption: genes that have been reported to function as transcription factors using the TFcheckpoint database (**Table S4**)  Table S4. Differential Transcription Factor Expression, Related to Figure 1Differentially expressed transcription factors between each cell type compared to all others (across all donors)
Genes (59): ARNT2 ARX ATXN2 BEX1 BOLA3 BTG2 CBX6 CD36 CERS6 CITED2 CSRNP3 DACH1 ELL2 FBXW7 FEV H1-10 H1-2 H2BC21 HIPK2 HMGB3 HMGN2 HMGN3 HMGN5 IRF6 IRX1 IRX2 ISL1 IVNS1ABP JADE1 KCNIP1 KLHL3 LDB2 MAFB MAMLD1 MBD4 MLLT11 MYEF2 NEUROD1 NR4A2 PAX6 PCBD1 PGR PROX1 PTGER3 RFX6 RGS9 SMARCA1 SMARCA2 SSBP2 ST18 TBL1X THRB TOX3 TRAK1 VDR ZBTB41 ZKSCAN1 ZNF618 ZNRF1

Column: mmc4.xlsx-beta-Unnamed_0
Genes (180): AFF1 AFF4 AHCTF1 APC ARHGAP35 ASH1L ATF6 ATRX ATXN2 BBX BEX1 BHLHE41 BMP5 BRD7 BTBD1 BTBD3 C1D CBX4 CBX7 CCT4 CDC5L CDIP1 CDKN1A CDKN1C CEBPG CHD7 CHD9 CNBP COPS2 CREB3L2 CREBL2 CREBRF CSDE1 DDIT3 DIP2C DSP ENO1 EXOC2 FBXO7 FOXA2 FOXJ3 FOXN3 FOXO1 FXR1 GLIS2 GLIS3 GTF3C1 HABP4 HAX1 HCFC2 HDAC9 HIVEP2 HLF HLTF HNRNPC HOPX ID1 ID4 ING2 INSM1 JAZF1 JUND KAT2B KAT6B KCMF1 KDM3A KLF10 KLF13 KLHL12 KLHL42 KMT2C LARP1 LDOC1 LMO2 LRPPRC MAFA MAFB MAFG MATR3 MBD1 MDM2 MEIS2 MIS18BP1 MKRN2 MLXIPL MNX1 MPHOSPH8 MTERF2 MXI1 MYCBP2 NAP1L2 NCOA3 NCOA4 NCOR2 NEUROD1 NFE2L1 NFIC NKX2-2 NR0B1 NR1D2 NR3C1 PDX1 PEG3 PER3 PHF1 PIKFYVE PIR PLAGL1 PRDM4 PSIP1 PTCH1 PTEN PURA PURB RBBP8 RCOR3 REPIN1 RERE RNF13 RNF2 RNF6 ROCK1 RORA RPA2 RPL7A RPS3 RRN3 RUFY3 RUNX1T1 SCAPER SETBP1 SETD7 SIX2 SIX3 SLC4A10 SMAD7 SMAD9 SQSTM1 SREBF1 ST18 TAF9 TBL1XR1 TCEA1 TERF2 TERF2IP TFCP2L1 THAP5 THAP6 TLE5 TRIB3 TRIM23 TRIM9 TRIP11 TSHZ1 TSHZ3 TSPYL2 UBN1 UHMK1 USF3 XPC ZBTB33 ZBTB38 ZBTB4 ZC3H6 ZHX3 ZMAT3 ZMIZ1 ZMYND11 ZNF106 ZNF277 ZNF292 ZNF318 ZNF331 ZNF395 ZNF483 ZNF652 ZNF746 ZNF770 ZNF91 ZZZ3

Column: mmc4.xlsx-delta-Unnamed_0
Genes (36): BEX1 BHLHE41 BTG2 CDKN2A CREM EGR1 EHF ERBB4 ETV1 FOS FOXP2 HHEX HTATSF1 IER2 INSM1 ISL1 KCNIP1 LCORL LMO2 MBNL2 NAP1L3 PBX3 PDLIM4 PEG3 PLXNA2 PNRC2 POU3F1 PROX1 PSIP1 RUFY3 RUNX1T1 SETBP1 TLE2 TSHZ2 ZKSCAN1 ZMAT1

Column: mmc4.xlsx-pp-Unnamed_0
Genes (37): ARX BTG2 CDKN1A CHD5 DEPTOR EGR1 EGR2 EGR3 EHF ETV1 FEV FOS FOXP2 H1-10 H2BC21 ID1 ID2 ID4 ISL1 LMO3 MAF MEIS1 MEIS2 NEUROD1 NKX2-2 NR0B1 NR4A1 NR4A2 PAX6 PGR RFX1 TONSL TOX TOX3 ZNF503 ZNF608 ZXDC

Column: mmc4.xlsx-epsilon-Unnamed_0
Genes (7): ARX BMP7 CDKN2A EBF1 PROX1 VTN ZKSCAN1

Column: mmc4.xlsx-duct-Unnamed_0
Genes (184): AFDN AHR ANKRD1 APEX1 APP ATF3 BAZ1A BCL2 BCL3 BCL6 BHLHE40 BMP2 BTG1 BZW1 CARHSP1 CASK CBX3 CDKN1A CDR2 CDR2L CDX2 CEBPB CERS2 CHD4 CITED4 CREB5 CREG1 CSRP1 CTBP2 CTNNB1 DAB2 DAZAP2 EGLN1 EGR1 EHF ELF1 ELF3 ENC1 ENO1 ETS2 ETV6 FLNA FMNL2 FOXO3 GADD45A GATA6 GLIS3 HDAC7 HDGF HES1 HIF1A HLA-DQB1 HMGB1 HMGN1 HNF1B HNRNPAB HPCAL1 HTATIP2 ID1 ID2 ID3 IER2 IFI16 JUN JUP KANK2 KDM5B KLF13 KLF3 KLF5 KLF6 KLHL5 LGR4 LIMA1 LITAF LMO4 LMO7 LPP LRRFIP1 MACC1 MACF1 MAFF MBD2 MET MGAT5 MID1 MITF MPRIP MYRF NCOA4 NCOA7 NFE2L2 NFIA NFIB NFIX NFKBIA NFKBIZ NOTCH2 NPAS2 NR0B2 NR1H4 NR2F2 NR5A2 ONECUT2 OPTN PARP4 PAWR PBX1 PDLIM1 PDLIM5 PHB1 PICALM PIM1 PKHD1 PLSCR1 PLXNB1 PNRC1 PPARGC1A PRDM16 PTMA PTTG1IP RAPGEF5 RB1CC1 RBPMS RCAN1 REST RNF103 RNF19A RUNX1 RUNX3 SATB1 SERTAD2 SETD7 SFPQ SKIL SMAD3 SMARCC1 SORBS2 SOWAHC SOX10 SOX4 SOX9 SP1 SP100 SQSTM1 STAT6 TCF7L2 TEAD2 TGIF1 TIPARP TLE1 TNFAIP3 TOP2B TP53BP2 TRIM25 TRIM26 TRIM38 TRIM47 TRIM8 TRIOBP TRIP10 TSHZ2 TUT7 TXN TXNIP WWTR1 XRCC5 YAP1 YBX3 YWHAB ZBTB20 ZDHHC7 ZFP36 ZFP36L1 ZFP36L2 ZNF117 ZNF208 ZNF217 ZNF267 ZNF292 ZNF503 ZNF704 ZNF83 ZYX

Column: mmc4.xlsx-acinar-Unnamed_0
Genes (97): ATF3 ATF4 BAZ1A BCL3 BHLHE40 BTF3 BTG1 CCNC CDR2L CEBPD CREB3L1 CREB5 CREG1 EEF1A1 ELF3 ENC1 ETS2 ETV6 FOXC1 GATA4 GATA6 HDGF HES1 HEYL HIF1A HTATIP2 IER2 INSR JUN JUP KLF3 KLF5 KLF6 LGR4 LIMA1 LMO7 LSR MACC1 MBNL2 MECOM MET MLXIP MXI1 MYC NCOA7 NFE2L2 NFIB NFKBIA NFKBIZ NPM1 NR0B2 NR5A2 NUPR1 PARP4 PCBP2 PDLIM1 PDLIM5 PLSCR1 PNRC1 POLR1D PTF1A PTMA RBPJ RBPMS RBSN REST RLIM RNF19A RPL7 RPL7A RPS3 SETD7 SKIL SMAD3 SORBS2 SOX4 SOX9 SP100 SQSTM1 STAT6 TCEA3 TGIF1 TNFAIP3 TOB1 TRAF4 TRIM47 TXN VTN XBP1 YAP1 YBX3 ZFAND5 ZFP36L1 ZNF114 ZNF117 ZNF217 ZNF704

Column: mmc4.xlsx-mesenchyme-Unnamed_0
Genes (101): AEBP1 AHR APEX1 ARID5B ATF4 ATF5 ATXN1 BAZ1A BHLHE40 BTF3 BZW1 CAVIN1 CBX3 CDR2L CEBPB CREB3L1 CTNNB1 DAB2 EBF1 EEF1A1 EID1 ENC1 ENO1 EPAS1 ETS1 FBN1 FHL2 FLNA FOXF2 GAS7 GLI2 HCLS1 HDAC7 HES1 HEYL HIC1 HMGB1 HNRNPAB HOXB2 ID3 IFI16 IRX4 JARID2 KANK2 KLF13 KLF9 LITAF LMO4 MAX MSX1 MTDH MYC NDN NFIC NOTCH1 NOTCH2 NOTCH3 NPM1 NR2F2 NR3C1 NUPR1 PHB2 PRDM1 PRRX1 PTMA RAI14 RAN RB1CC1 RBPMS RCAN1 REST REXO2 RLIM RNF24 ROCK2 RUNX1 SKIL SNAI1 SNAI2 SSH1 STON1 TBX2 TBX3 TCF4 TGFB1I1 TRIB3 TXN UACA VDR WNT5A WWTR1 YAP1 YBX1 ZBTB38 ZEB1 ZEB2 ZFP36L1 ZNF281 ZNF469 ZNF532 ZYX

Column: mmc4.xlsx-endothelial-Unnamed_0
Genes (65): AHR APP BCL6B CAVIN1 CBL CD36 CDR2L CEBPG CTNNB1 DAB2 ELK3 EPAS1 ERG ETS1 ETS2 GATA2 HDAC7 HEY1 HLX HMGB1 HOXB6 HPCAL1 ID1 ID2 ID3 IFI16 INSR JUP KLF13 LDB2 LMO2 MACF1 MECOM MEF2A MEF2C MLLT1 MPRIP MRTFB MSX1 MYCN NKX2-3 NOTCH1 NOTCH4 PLXNA2 PRDM1 PREX1 PTMA RAI14 RAPGEF4 RB1 REST RGCC SMAD6 SMAD7 SNAI1 SOX18 SOX4 TCF4 TSC22D1 UACA WWTR1 ZEB1 ZFP36L2 ZNF503 ZNF532

Column: mmc3.xlsx-alpha-Unnamed_0
Caption: can be found in Figures 1E and S1I, and the full list is in **Table S3**  Table S3. Differential Gene Expression, Related to Figure 1Differentially expressed genes between each cell type compared to all others (across all donors)
Genes (551): A1CF ABHD15 ABHD16A ABI2 ABLIM1 ACLY ACVR1C ADA2 ADCY1 ADCY2 ADGRG2 AGT AHI1 AIG1 AK2 ALDH1A1 ALPK3 ANAPC11 ANKH ANXA6 ANXA7 AP1S2 AP3B2 APH1B APLP1 APOH APOL4 ARFGEF3 ARHGAP1 ARL3 ARNT2 ARRDC4 ARX ASPH ATP2B1 ATP5MF ATP5MG ATP6AP1 ATP6AP2 ATP9A ATRAID ATXN2 BACE1 BCAR3 BCKDHB BEX1 BEX2 BEX3 BEX5 BIVM BOLA3 BTG2 BUD23 C12orf75 C1orf122 C21orf58 C2CD4A C2CD4B CACNA1A CACNA2D2 CADPS CALCOCO2 CALM1 CAMK2B CAMK2G CAPZB CBX6 CCDC86 CD164 CD200 CD36 CD46 CD63 CD82 CD99L2 CDC42EP3 CEACAM19 CEP126 CERCAM CERK CERS6 CFC1 CHGA CHGB CHKA CHST9 CITED2 CKB CKMT1A CKMT1B CLU CMIP CNIH2 CNIH3 CNKSR3 CNNM1 CNPY2 CNTN1 CNTN4 COA3 COL9A2 COPE COPZ1 COTL1 COX17 COX7A2 COX8A CPE CPLX2 CPNE3 CPNE8 CRELD1 CRH CRMP1 CRTAC1 CRYBA2 CSGALNACT1 CSRNP3 CST3 CSTF3 CTNND2 CUTA CYSTM1 DACH1 DAPK2 DEPP1 DNAJA4 DNAJC12 DNER DNPH1 DPP4 DPP6 DYNLRB1 DZIP3 ECH1 EDIL3 ELAPOR1 ELL2 EMB EMC10 ENAM ENPP1 ENPP2 EPB41L3 EPHX2 ESYT1 F10 FABP5 FADS1 FAM110B FAM167A FAM47E FAP FBXL16 FBXW7 FEV FGF12 FKBP2 FLNB FNDC3A FSTL5 FXYD3 FXYD6 FYB2 G6PC2 G6PC3 GADD45G GC GCG GCH1 GCNT1 GDA GDI1 GFOD2 GGA2 GK5 GLS GNAI1 GNAS GNAZ GNE GNG2 GNG4 GPAA1 GPC6 GPR137B GPX3 GRAMD4 GRIA3 GRK3 GRM4 GRSF1 GSTA4 H1-10 H1-2 H2BC21 HECTD4 HERC5 HIGD1A HIPK2 HLA-A HMGB3 HMGN2 HMGN3 HMGN5 HPS1 HS6ST3 HSD17B12 HSD17B14 IDI1 IDS IFI27L2 IFI6 IFIH1 IL6R INA IRF6 IRX1 IRX2 ISL1 ITFG1 ITM2B ITPK1 ITPR1 IVNS1ABP JADE1 KCNA5 KCNIP1 KCNJ3 KCNJ6 KCNK16 KCNK17 KCNK3 KCNMA1 KCNMB2 KCTD12 KDELR1 KIAA0319 KIF12 KLHL3 KLHL41 LBH LCLAT1 LDB2 LDLRAP1 LGI2 LIMCH1 LOXL4 LRATD1 LRP11 LRPAP1 LRRTM2 LSAMP LUC7L3 MAB21L3 MAFB MAGED1 MAGED2 MAGI2 MAMLD1 MAN1A1 MANEAL MAP7D3 MBD4 MBOAT2 MIA2 MIMS2 MLLT11 MMRN1 MOB1B MPC2 MRC1 MTMR7 MTSS2 MUC13 MYEF2 MYH10 MYL6 MYO10 NAA20 NAA38 NAV1 NAXE NDUFA1 NDUFA7 NDUFAF3 NDUFAF8 NDUFB11 NDUFB2 NDUFB8 NDUFC1 NENF NEURL1 NEUROD1 NFASC NIPSNAP3A NLGN2 NME4 NOL4 NOMO1 NOVA1 NPDC1 NPNT NPTN NPTXR NR4A2 NRCAM NRXN1 NSG2 NT5C3A NUCB1 NUCB2 OAZ1 OCRL OGT OSBPL6 P4HA2 P4HTM PAK3 PALLD PAM PAPPA2 PAPSS2 PARM1 PAX6 PCBD1 PCDH17 PCDHB4 PCNX1 PCSK1N PCSK2 PDE3B PDE4D PDK3 PDK4 PDZK1 PEG10 PEMT PFN2 PGAP1 PGR PHTF2 PIGT PITRM1 PKD2 PKM PLCE1 PLIN3 PLK2 PLP2 PLPP5 PLPPR4 PNMA2 POPDC3 PPM1K PPP1R1A PPP1R3B PPP2R2B PPP3CB PRAF2 PRKAR1A PRKCE PRLR PROX1 PRPS1 PSEN2 PTGER3 PTGER4 PTP4A3 PTPRD PTPRN PTPRN2 PTPRT PTS PVR PYROXD2 QDPR QPCT QSOX2 RAB11A RAB26 RAB27A RAB29 RAB3B RAB3C RAB3GAP2 RADX RAP1GAP2 RASSF5 RCAN2 REC8 REEP4 RFX6 RGS17 RGS4 RGS9 RHBDD2 RIMBP2 RIMS2 RIN2 RNASE4 ROMO1 RPS6KA3 RSAD2 RTL5 RTN1 RUNDC3A SCAMP1 SCG2 SCG3 SCG5 SCGB2A1 SCN3B SDC2 SDF2L1 SDK1 SEC14L1 SELENBP1 SELENOI SERF2 SERPINE2 SERPINI1 SESN2 SESN3 SEZ6L SEZ6L2 SGPL1 SGSM1 SGSM2 SH3GL2 SH3KBP1 SH3RF1 SIK3 SLC22A17 SLC25A53 SLC29A1 SLC29A4 SLC30A8 SLC35G2 SLC36A4 SLC37A4 SLC38A10 SLC38A4 SLC7A14 SLC7A2 SLC7A8 SLC8A2 SLC9A7 SMAP2 SMARCA1 SMARCA2 SMDT1 SMIM24 SMN1 SMOC1 SNAP25 SNED1 SNU13 SPC25 SPCS1 SPINT2 SPOCK3 SPTSSB SRPK2 SSBP2 SSTR1 SSTR2 SSX2IP ST18 ST8SIA1 ST8SIA3 STC2 STMN1 STMN2 STX11 STX16 STXBP6 SYNGR4 SYP SYT4 SYT5 TBC1D30 TBC1D9 TBL1X TCEAL2 TCEAL3 TCEAL5 TCTA TCTN1 TENT5A TENT5C THEM6 THRB TLCD4 TM4SF4 TMED3 TMEM147 TMEM14A TMEM164 TMEM17 TMEM176A TMEM176B TMEM178B TMEM205 TMEM236 TMEM258 TMEM260 TMEM59 TMEM60 TMEM80 TMEM9 TMX4 TOX3 TPD52 TRAK1 TRNP1 TSPAN2 TSPAN7 TTC8 TTR TUBA1A TUBA1B TUNAR TUSC3 TXNDC11 UBB UBL5 UNC13A UPB1 UQCR11 UQCRQ USH1C USP25 VAMP2 VCF2 VDR VGF VKORC1 VPS26B VPS41 VSTM2L VWA5B2 WDR59 WFS1 YIPF2 YIPF6 ZBTB41 ZDHHC14 ZKSCAN1 ZNF618 ZNRF1

Column: mmc3.xlsx-beta-Unnamed_0
Genes (925): AACS AARS1 ABAT ABCA5 ABCC8 ABCG1 ABHD10 ABHD3 ABR ABRACL ACAT1 ACLY ACVR1 ACVR1B ACVR1C ADCYAP1 ADH5 ADM ADRA2A AFF1 AFF4 AGTPBP1 AHCTF1 AKAP11 AKT3 AKTIP ALCAM ALDOC ALG2 ALKBH5 AMPD2 ANKH ANKMY2 ANKRD12 ANKRD65 ANO5 ANP32B ANP32E AP1AR AP3B1 APC APPL1 APPL2 ARFGEF2 ARG2 ARHGAP35 ARHGAP5 ARHGEF3 ARHGEF9 ARL4D ARL6IP5 ARL8B ARLN ARMCX3 ARPP19 ASAP1 ASH1L ATF6 ATG3 ATP1B2 ATP2A3 ATP6V0A1 ATP6V0E2 ATP6V1A ATP6V1B2 ATP6V1C1 ATP6V1D ATP6V1E1 ATP6V1G1 ATP8A1 ATRNL1 ATRX ATXN2 AZI2 BAG3 BBS2 BBX BCL2L2 BCL9 BEX1 BEX2 BEX4 BHLHE41 BLOC1S2 BMP5 BNIP3 BNIP3L BRD10 BRD7 BRI3 BTBD1 BTBD3 BTBD8 BTF3L4 BTG3 C12orf76 C14orf132 C15orf61 C1D C21orf91 C2CD5 C2orf69 CABP7 CACNA1D CACNA1H CACNA2D1 CACYBP CADM1 CADPS CAMK2N1 CAMLG CANX CAPN13 CAPN7 CASC3 CASR CBX4 CBX7 CCNI CCSER2 CCT4 CD200 CDC37L1 CDC42BPA CDC42EP3 CDC5L CDCP1 CDIP1 CDK5R1 CDK6 CDKN1A CDKN1C CDV3 CEBPG CELF4 CENPC CERK CFAP36 CFAP68 CFL2 CHD7 CHD9 CHL1 CHN1 CIRBP CISD2 CLASP2 CLCN3 CLCN4 CLGN CLIP1 CLIP4 CLTA CLTC CMTM8 CNBP CNP CNRIP1 COBLL1 COMMD9 COPRS COPS2 COPS7A COX7A2L CPD CPEB4 CRACD CREB3L2 CREBL2 CREBRF CRMP1 CSDE1 CYFIP2 CYP2U1 CYYR1 DARS1 DBI DDIT3 DDR1 DDX24 DDX3Y DENND5B DGKD DGKE DHRS2 DHRS7 DICER1 DIP2C DLGAP4 DLK1 DMXL2 DNAH5 DNAJB1 DNAJB9 DNAJC12 DNAJC3 DNAJC6 DOCK10 DPP6 DPYSL2 DSP DST DSTYK DTX3 DYNC1H1 DYNLT3 ECPAS EDARADD EDN3 EEF2 EFNA5 EFR3A EIF1B EIF3E EIF3H EIF4A2 EIF4B EIF4G3 ELAVL4 ELMO1 ELMO2 ELP4 EML6 ENDOD1 ENO1 ENO2 ENPP5 ENTPD3 EPB41L1 EPB41L3 EPM2AIP1 EPRS1 ERICH5 ERO1B ERRFI1 ESD ETNK1 EXOC2 EXOC5 EXPH5 FAM107A FAM135A FAM174B FAM219A FAM222A FAM8A1 FASN FBXL16 FBXL17 FBXO17 FBXO33 FBXO7 FFAR4 FGF9 FKBP4 FKBP5 FLOT1 FMN2 FNIP1 FNIP2 FOXA2 FOXJ3 FOXN3 FOXO1 FRA10AC1 FTH1 FTL FXR1 FYN FYTTD1 G3BP1 G3BP2 G6PC2 GABARAP GABARAPL2 GAD2 GCC2 GDA GDAP1 GEM GFPT1 GHITM GIGYF2 GLCCI1 GLIS2 GLIS3 GLT8D2 GNA13 GNAO1 GNAS GNG4 GNG7 GNPDA1 GOLGA4 GOLGA8A GOLGB1 GPM6A GPR158 GPRASP1 GPSM1 GREM1 GREM2 GRIA4 GRPEL2 GSE1 GSN GTF3C1 GYG1 HABP4 HACD3 HADH HAPSTR1 HAX1 HCFC2 HDAC9 HECTD1 HECTD4 HERPUD1 HIVEP2 HLF HLTF HMGCLL1 HNRNPC HOOK1 HOPX HPS4 HS6ST1 HSP90AA1 HSP90AB1 HSPA13 HSPA1A HSPA1B HSPA4L HSPA8 HSPA9 HSPD1 HSPH1 HUWE1 IAPP ID1 ID4 IER3 IGBP1 IGF1R IGSF1 IGSF11 IL17RB IL6R INA ING2 INPP5F INS INSIG1 INSM1 IPO7 IQSEC1 IRF2BP2 IRS2 ISCU ISOC1 ITPR3 JAZF1 JKAMP JUND KAT2B KAT6B KATNAL1 KCMF1 KCNG3 KCNH2 KCNJ11 KCNK16 KCNK17 KCNK3 KCNMA1 KCTD13 KDM3A KDM7A KIDINS220 KIF13A KIF1A KIF21A KIF3A KIF3B KIF5B KIF5C KLF10 KLF13 KLHDC10 KLHDC8A KLHL12 KLHL2 KLHL42 KMT2C KTN1 LARP1 LDOC1 LETMD1 LMAN1 LMO2 LNPK LONRF2 LPIN1 LRPPRC LRRTM3 LTAP1 LYSMD2 LYST MADD MAFA MAFB MAFG MAN1A2 MAN1C1 MAN2A2 MAP1A MAP1B MAP1LC3A MAP2 MAP3K2 MAP6 MAPRE1 MAPRE2 MAPT MARK1 MAST4 MATR3 MBD1 MBP MCC MCUB MDM2 ME1 MEGF9 MEIS2 METTL5 MGAT4A MIA3 MIS18BP1 MKRN2 MLXIPL MNX1 MPHOSPH8 MPP1 MRPL34 MRPL49 MRPS18B MSANTD4 MT1F MT1X MT2A MTERF2 MTERF4 MTMR6 MTSS1 MTSS2 MTURN MTUS2 MXI1 MXRA7 MYCBP2 MYH14 MYO1D MYO3A MYO5A NANOS1 NAP1L1 NAP1L2 NAP1L5 NAPA NAV2 NBEA NCKAP1 NCOA3 NCOA4 NCOR2 NDFIP1 NDRG1 NEBL NECTIN3 NEFM NEO1 NEU1 NEUROD1 NEXMIF NFASC NFE2L1 NFIC NGRN NIN NISCH NKX2-2 NMNAT2 NMRK1 NPR2 NPTX2 NR0B1 NR1D2 NR3C1 NRCAM NRDC NSG1 NUCKS1 NUS1 OCIAD1 OLA1 OLFM1 ORC3 OSBPL8 OSTM1 OTULINL P2RY1 PAFAH1B1 PAIP2 PALM2AKAP2 PAN2 PAPSS2 PARVB PATL1 PCDH7 PCGF5 PCLO PCM1 PCMT1 PCSK1 PDE4DIP PDE8B PDX1 PDZD2 PDZD8 PDZRN3 PEBP1 PEG3 PELI1 PEPD PER3 PERP PFKFB2 PFN2 PGK1 PGRMC2 PHACTR2 PHC2 PHF1 PI4KA PIGA PIK3C2A PIKFYVE PIM3 PIP4P2 PIPOX PIR PITHD1 PJA2 PKIB PKP2 PLAGL1 PLCB1 PLCB4 PLCL2 PLCXD3 PLEKHA6 PLOD2 PNMA1 PNMA2 PNMA8A PPID PPL PPM1A PPM1E PPP1R1A PPP1R2 PPP2CB PPT1 PRDM4 PREPL PRKACB PRKAG2 PRKAR2B PRKCH PRMT2 PRNP PRPF8 PRPS1 PRRC2B PRSS23 PRUNE2 PRXL2A PSAP PSD3 PSIP1 PSMB1 PSMC6 PSMD1 PTAR1 PTBP3 PTCH1 PTEN PTGES3 PTPN1 PTPN11 PTPN3 PTPRJ PTPRN PURA PURB RAB11FIP1 RAB11FIP5 RAB12 RAB15 RAB22A RAB29 RAB39B RAB3B RAB3GAP1 RAB3IP RAB5A RABEP1 RABGGTB RAD17 RAD50 RALGPS1 RANBP2 RAP1GAP2 RAPH1 RASA4 RASD1 RASGRF1 RASGRP1 RASSF6 RBBP8 RBP4 RCAN2 RCAN3 RCBTB2 RCOR3 REPIN1 RERE RETREG2 RGL1 RGS16 RHEB RHOQ RIMKLA RMND5A RNF13 RNF130 RNF157 RNF187 RNF19B RNF2 RNF6 RNMT ROBO1 ROBO2 ROCK1 ROR1 RORA RPA2 RPH3AL RPL17 RPL3 RPL31 RPL36AL RPL4 RPL5 RPL7A RPS23 RPS3 RPS4X RRAGA RRAGC RRAGD RRM2B RRN3 RTCB RTN4 RUFY3 RUNX1T1 SAMD3 SBDS SBNO1 SC5D SCAPER SCD SCD5 SCG3 SCGN SCN1B SEC11C SEC63 SELENOW SEMA5A SEMA6D SERINC1 SERPINB4 SESN1 SETBP1 SETD3 SETD7 SGMS2 SH3GL2 SHISAL1 SHISAL2B SHOC2 SHTN1 SIPA1L2 SIX2 SIX3 SKIC3 SLAIN2 SLC11A2 SLC16A9 SLC18A2 SLC1A4 SLC25A34 SLC25A36 SLC25A4 SLC29A1 SLC2A1 SLC2A13 SLC2A2 SLC30A8 SLC39A14 SLC4A10 SLC4A7 SLC6A17 SLC6A6 SLC7A1 SLK SMAD7 SMAD9 SMIM29 SNAP91 SNX29 SNX9 SOBP SOCS2 SOCS7 SORL1 SPECC1L SPEG SPIN1 SPIRE1 SPOPL SPRYD3 SQSTM1 SRD5A1 SREBF1 SRPRA SRXN1 ST13 ST18 ST3GAL5 ST8SIA3 STAG2 STMN2 STMN3 STX1A STX3 STXBP1 STXBP5 SUCO SUMO3 SURF2 SURF4 SUSD4 SUSD6 SV2A SVIP SYBU SYNE2 SYNM SYT11 SYT13 SYT4 SYT7 TAB2 TAF9 TAGLN3 TANC2 TAOK1 TBC1D24 TBC1D4 TBC1D9B TBCC TBL1XR1 TCAF1 TCAF2 TCEA1 TERF2 TERF2IP TFCP2L1 TGFBR3 TGOLN2 THAP5 THAP6 THBD TIAM1 TIMP2 TLE5 TMCC3 TMED6 TMEM109 TMEM126B TMEM132B TMEM150C TMEM167A TMEM181 TMEM33 TMEM37 TMEM38B TMEM64 TMEM65 TMOD1 TMOD2 TNFRSF11A TNKS2 TNS1 TOGARAM1 TOMM20 TOMM34 TOMM70 TOR1AIP1 TPD52 TPM3 TPP1 TPRG1L TRAPPC8 TRIB3 TRIM2 TRIM23 TRIM37 TRIM9 TRIP11 TRIQK TRMT112 TSHZ1 TSHZ3 TSPAN1 TSPAN13 TSPAN7 TSPYL1 TSPYL2 TSPYL5 TTC3 TTC7B TTLL7 TUBA4A TUBB2B TUNAR TXNL1 TXNRD1 U2SURP UBC UBE2QL1 UBE3C UBL3 UBN1 UBQLN1 UBQLN2 UBXN1 UBXN4 UCHL1 UCHL5 UHMK1 UNC79 UNC80 USF3 USP1 USP12 USP34 USP48 USP51 USP9X UTRN VAMP2 VAPB VAT1L VEGFA VEGFB VLDLR VOPP1 VPS13C VPS35 VPS37A VWDE WAC WARS1 WDR17 WDR33 WDR7 WFS1 WHAMM WLS WNT4 WSB2 WSCD2 XPC XPOT YME1L1 YWHAG ZBED11 ZBTB33 ZBTB38 ZBTB4 ZC3H6 ZCCHC14 ZCRB1 ZHX3 ZMAT3 ZMIZ1 ZMYND11 ZNF106 ZNF277 ZNF292 ZNF318 ZNF331 ZNF395 ZNF483 ZNF652 ZNF746 ZNF770 ZNF91 ZZZ3
